Paper: PMC8650955 (part 3 of 4)
Gene lists read by software from the paper's tables and supplementary files (Rummagene). Names were converted to human gene symbols, whatever the organism studied; row order is not kept.

Column: 41556_2021_796_MOESM2_ESM.xlsx-Supp_Table_4-Unnamed_21
Genes (1212): A2M, AAK1, ABCA1, ABCA13, ABCB5, ABCC3, ABCC4, ABCC9, ABHD17A, ABHD17C, ABLIM3, ACACB, ACADVL, ACBD3, ACER3, ACKR3, ACSL1, ACSL4, ACSS3, ACTN4, ACTR3, ACVR1B, ACVR2A, ADAM17, ADAM19, ADD1, ADGRD1, ADGRF1, ADGRL2, ADGRL3, ADGRV1, ADH1B, AEBP2, AFF1, AFF3, AFF4, AGAP1, AGAP3, AGBL1, AGFG1, AGR3, AHCYL2, AHNAK, AHR, AKAP12, AKAP13, AKT3, ALCAM, ALOX15B, ALOX5, ALPL, ANGPT2, ANK3, ANKFN1, ANKRD1, ANKRD22, ANKRD28, ANKRD33B, ANKRD36, ANKRD36C, ANKRD44, ANKRD55, ANKS1A, ANO2, ANXA1, ANXA2, AP3S1, APBA2, APBB2, APLP2, APOLD1, AQP4, AQP5, ARFGEF3, ARGLU1, ARHGAP18, ARHGAP24, ARHGAP26, ARHGAP29, ARHGAP31, ARHGAP42, ARHGAP44, ARHGAP6, ARHGEF10, ARHGEF15, ARHGEF2, ARHGEF26, ARHGEF3, ARHGEF35, ARHGEF7, ARID5A, ARID5B, ARPC2, ARRB1, ARRDC2, ARRDC3, ASAP1, ASAP2, ASCC2, ASPH, ASRGL1, ATAD2, ATF3, ATF7IP2, ATG7, ATOSA, ATP10A, ATP10B, ATP10D, ATP11A, ATP11B, ATP1A1, ATP1B3, ATP2B4, ATP8A1, ATXN3, ATXN7, ATXN7L1, AUH, AUTS2, AXL, B3GNT5, B4GALT1, B4GALT5, BABAM2, BACE2, BAIAP2L1, BATF, BAZ1A, BCAT1, BCL2, BCL6, BFSP2, BHLHE40, BICC1, BLK, BMP6, BMX, BNC2, BRINP1, BTBD9, BTG2, BTNL8, BTNL9, C1QTNF7, C1orf116, C1orf21, C4BPA, C5AR1, C7, C8orf34, CA4, CA5B, CA8, CABLES1, CACNA1C, CACNA1D, CACNA2D2, CACNA2D3, CADPS2, CALCRL, CALD1, CALN1, CAMK1D, CAMK2D, CAMKMT, CAPN8, CARD11, CARD8, CARHSP1, CARMIL1, CASK, CASZ1, CAT, CATSPERB, CAV1, CBLB, CCBE1, CCDC138, CCDC141, CCDC38, CCDC50, CCDC88C, CCDC92, CCL4, CCN2, CCND3, CCNH, CCNL1, CCNY, CCSER1, CD163, CD2AP, CD36, CD44, CD55, CD69, CD74, CD96, CD99, CDC14A, CDC42EP3, CDC42EP4, CDC42SE1, CDH11, CDH13, CDHR3, CDKAL1, CELF2, CEMIP2, CFAP161, CFLAR, CFTR, CHD1, CHD2, CHKA, CHL1, CHN1, CHN2, CHP1, CHPT1, CHRM3, CHST11, CHSY1, CLASP1, CLDN10, CLEC4E, CLIC4, CLINT1, CLMN, CLSTN1, CMIP, CMTM8, CNKSR3, CNN3, CNOT6L, CNST, CNTN6, COL15A1, COL18A1, COL4A1, COL4A2, COL4A4, COL4A5, COL8A1, CORO2A, CP, CPD, CPEB4, CPM, CREB3L2, CREB5, CREM, CRIM1, CRLF3, CRY1, CSF3R, CSGALNACT1, CSGALNACT2, CSMD1, CTDSPL, CTNNA3, CTNNAL1, CTNNB1, CTNNBL1, CTSC, CTSH, CTSS, CTTNBP2, CXCL2, CXCL3, CYP24A1, CYRIB, CYYR1, DACH1, DAPK1, DCC, DDAH1, DDX3X, DDX5, DECR1, DEPTOR, DGKE, DHRS3, DIPK1A, DISP1, DLG2, DLGAP1, DMBT1, DNM2, DNM3, DOCK4, DOCK5, DOCK9, DOK6, DPP4, DPP6, DPY19L1, DPYD, DPYSL2, DST, DSTN, DTHD1, DYNC1I1, DYNLT1, ECE1, EDEM3, EDIL3, EDN1, EDNRA, EDNRB, EFEMP1, EFHD2, EFNA5, EGFL7, EGFR, EGLN3, EIF4A3, ELAPOR2, ELF1, ELF3, ELK3, ELL2, ELMO1, ELN, ELOVL5, ELOVL6, EMCN, EML1, EML4, EMP1, EMP2, ENAM, ENG, ENOX1, ENPP2, ENTPD1, ENTREP1, EPAS1, EPB41L1, EPB41L2, EPB41L3, EPHX1, EPS8, ERBB4, ERCC1, ERG, ERGIC1, ERI2, ERN1, ERN2, ERRFI1, ESRRA, ESRRG, ESYT2, ETS1, ETS2, EVA1C, EXPH5, EYA2, EZR, F8, FAM107A, FAM117B, FAM13A, FAM162B, FAR2, FBXL7, FBXO11, FBXO32, FCGR3A, FCHSD2, FDFT1, FGD4, FGD5, FGD6, FGF12, FGF13, FGF2, FGFR2, FGG, FHIT, FHL1, FILIP1, FKBP5, FMN1, FMNL1, FMNL2, FMNL3, FNBP1, FNIP2, FOSB, FOSL2, FOXN3, FOXO1, FOXO3, FOXP2, FRAS1, FRMD4A, FSTL4, FTO, FUT8, FYN, GAB1, GAB2, GALNT10, GALNT18, GALNT2, GALNTL6, GAN, GCLC, GFOD1, GFPT2, GGA2, GK, GLB1L3, GLDN, GLIPR2, GLIS3, GLS, GLT1D1, GMDS, GNA14, GNAQ, GOLM1, GPATCH8, GPC5, GPC6, GPCPD1, GPM6A, GPM6B, GPRC5A, GRAMD2B, GRID2, GRIK4, GRIP1, GRK2, GRK3, GRK5, GSAP, GSN, HAS1, HDAC9, HECW2, HEG1, HERC3, HERPUD1, HES1, HHIP, HHLA2, HIF1A, HIF3A, HIPK2, HIPK3, HIVEP3, HLA-C, HLA-DPB1, HLA-DQB1, HLA-DRB1, HLA-E, HMCN1, HMGA2, HMGCS1, HNF4G, HNRNPH1, HNRNPUL1, HOMER1, HOPX, HOXD1, HPGD, HPSE2, HS3ST2, HS3ST5, HS6ST2, HSD17B11, HSD17B6, HSP90AA1, HSPA1A, HSPA1B, HSPD1, HSPG2, HSPH1, HTRA3, ICAM1, IFI16, IFI44L, IGF1R, IGFBP7, IKBKB, IKZF1, IKZF3, IL13RA1, IL1R1, IL1R2, IL1RAP, IL1RAPL1, IL1RAPL2, IL20RA, IL6ST, IL7, IL7R, INHBA, INPP1, INPP4B, INPP5D, INSR, INVS, IPCEF1, IRAK3, IRS2, ITGA1, ITGA2, ITGA5, ITGA6, ITGA8, ITGB8, ITGBL1, ITK, ITM2B, ITPKC, ITPR1, ITPR2, ITPRIP, ITSN1, JADE1, JAKMIP2, JDP2, JUN, JUND, JUP, KANK1, KANK3, KANSL1L, KAZN, KCNAB2, KCNE1, KCNIP1, KCNIP4, KCNK1, KCNK3, KCNMB4, KCNQ3, KDM7A, KHDRBS2, KHDRBS3, KIAA0513, KIAA1217, KIAA1549, KIAA1671, KIF13A, KIF13B, KIF26B, KIT, KITLG, KLF13, KLF3, KLF6, KLF7, KLF9, KLHL2, KLHL24, KLHL8, KPNA5, KRAS, KRT15, KRT19, KSR1, KTN1, LAMA3, LAMA4, LAMB1, LAMC1, LAMP3, LARGE1, LBH, LCP2, LDB2, LDHB, LDLR, LDLRAD4, LGALS3, LGALS8, LGR4, LHFPL6, LIFR, LIMCH1, LIN7A, LINGO1, LITAF, LLGL2, LMNA, LMO3, LONRF1, LPIN2, LPL, LPP, LRCH1, LRP1B, LRRC36, LRRFIP1, LRRTM4, LSS, LTA4H, LUC7L3, LYN, MACC1, MACROD2, MAF, MAGI2, MAML2, MAML3, MAN1A1, MAN2A1, MAOA, MAOB, MAP1B, MAP2, MAP2K1, MAP3K8, MAP4, MAP7, MAPK1, MARCO, MAST4, MBIP, MBNL1, MBOAT2, MCF2L2, MCM9, MCTP1, MCTP2, MDFIC, MECOM, MED13L, MEGF11, MEGF9, MEI1, MEIS2, MERTK, MFAP5, MFSD6, MGLL, MGST1, MICAL2, MID1, MKLN1, MLF1, MLPH, MMP19, MMP28, MOB3B, MPRIP, MRC1, MT-CO1, MT-CO2, MT-CO3, MT-CYB, MT1M, MT2A, MTHFD1L, MTMR3, MTSS1, MTUS1, MUC21, MUC4, MYADM, MYH9, MYO15B, MYO1C, MYO1D, MYO1E, MYOF, NAALADL2, NAIP, NALF1, NAMPT, NAP1L1, NBN, NCAM2, NCK2, NCOA2, NCOA3, NCOA4, NCOR2, NDRG1, NDRG4, NDUFAF6, NDUFB9, NECAB1, NEDD4L, NEDD9, NEGR1, NELL1, NEO1, NEXN, NFATC2, NFIA, NFKBIA, NFKBIZ, NHSL1, NIBAN1, NINJ2, NNMT, NOTCH1, NOTCH2, NOTCH4, NOVA1, NPAS2, NPAS3, NR4A1, NR4A2, NR4A3, NRCAM, NRG3, NRIP1, NRP1, NRXN3, NSMCE2, NTM, NTN4, NTRK2, NTRK3, NUDT4, NUS1, NXN, OGA, OGDH, OGFRL1, OPRM1, OSBPL1A, OSBPL6, OSBPL9, OTULINL, OXR1, P3H2, PABPC4, PACSIN2, PAG1, PALLD, PALMD, PAM, PAPSS1, PAPSS2, PARM1, PARP8, PARVB, PCDH15, PCDH17, PCDH9, PCED1B, PCSK5, PDCD10, PDCD4, PDE1A, PDE1C, PDE3A, PDE4D, PDE4DIP, PDE7A, PDE8B, PDGFC, PDHX, PDK4, PDLIM1, PDLIM3, PDLIM5, PDZD2, PDZRN3, PEAK1, PELI1, PER1, PER3, PGAP1, PGC, PGCKA1, PHACTR1, PHACTR2, PHF20, PHTF2, PIAS1, PICALM, PID1, PIEZO2, PIGA, PIGR, PIGX, PIK3C2B, PIK3CD, PIK3IP1, PIK3R5, PIP4K2A, PIP5K1B, PITPNC1, PKD2, PKHD1, PKP2, PLAAT3, PLAGL1, PLCB1, PLCB4, PLCL1, PLCXD3, PLD5, PLEKHA7, PLEKHG1, PLPP1, PLPP3, PLSCR1, PLXDC2, PNISR, PON1, PPARG, PPFIBP1, PPIG, PPM1D, PPM1L, PPP1R10, PPP1R13B, PPP2CB, PPP2R5A, PPP3CA, PRCP, PRDM1, PRDM16, PRELID2, PREX1, PREX2, PRICKLE1, PRICKLE2, PRKAR2B, PRKCA, PRKCE, PRKD1, PRKG1, PRKX, PRLR, PRODH, PRRT2, PRRX2, PRSS23, PSD3, PSMA1, PSME4, PSTPIP2, PTEN, PTK2B, PTPN1, PTPN12, PTPN13, PTPN14, PTPRB, PTPRD, PTPRE, PTPRM, PTPRZ1, PXDC1, PXN, PZP, QKI, RAB11A, RAB27A, RAB31, RAB7A, RAB8B, RAMP3, RANBP2, RANBP3L, RANBP9, RAP1A, RAPGEF2, RAPGEF4, RAPGEF5, RASA1, RASAL2, RASGEF1B, RASGRF1, RASSF3, RBFOX1, RBM47, RBMS1, RBMS3, RBMX, RBPJ, RBPMS, RCAN1, RCAN2, RCSD1, RDH10, RDX, REL, REPS2, RFX2, RGCC, RGL1, RGS1, RGS13, RGS17, RGS5, RGS6, RIMKLB, RIMS1, RIN2, RIPOR2, RNASE10, RND3, RNF111, RNF115, RNF122, RNF125, RNF13, RNF130, RNF144B, RNF145, RNF19A, RNLS, ROR1, RORA, RPGR, RPH3AL, RPS6KA3, RPS6KA5, RRP12, RTKN2, RTN1, RTN4, RUNX1, RUNX1T1, RUNX2, RXFP1, SAMD4A, SAMHD1, SAMSN1, SASH1, SCARA5, SCEL, SCGB3A2, SCN7A, SCNN1B, SCTR, SDCBP, SEC14L1, SECISBP2L, SELENOW, SEMA4A, SEMA6A, SERINC5, SERPINB1, SERPINE1, SERTAD2, SESN1, SESTD1, SETBP1, SFTPB, SFTPC, SGIP1, SGK1, SGMS1, SGMS2, SGPP2, SH2D3C, SH3BP5, SH3PXD2B, SHANK3, SHROOM4, SIK1, SIK2, SIPA1L2, SKIL, SLA, SLAMF6, SLC10A7, SLC11A1, SLC16A10, SLC16A7, SLC17A3, SLC19A2, SLC1A1, SLC1A3, SLC22A23, SLC25A16, SLC25A25, SLC25A37, SLC26A9, SLC2A3, SLC34A2, SLC35E3, SLC38A2, SLC39A8, SLC40A1, SLC4A7, SLC6A4, SLC7A1, SLC7A2, SLC8A1, SLCO2A1, SLCO3A1, SLCO5A1, SLFN5, SLK, SMAD6, SMAP2, SNTB1, SNTB2, SNX25, SNX3, SNX30, SOCS2, SOD2, SORBS2, SORBS3, SORT1, SOX4, SOX5, SOX6, SPAG9, SPARCL1, SPDYE2, SPDYE2B, SPIDR, SPMIP2, SPRED2, SPTAN1, SPTLC2, SRGAP1, SRGAP2, SRGN, SRSF5, SRSF7, SSH2, ST3GAL1, ST3GAL5, ST6GAL1, ST6GALNAC3, ST6GALNAC5, ST8SIA4, ST8SIA6, STARD13, STARD9, STAT3, STAT5B, STEAP4, STK17B, STK32A, STK39, STK4, STOM, STRADB, STS, STX3, STXBP1, STXBP6, SUB1, SUGCT, SULF1, SULT1B1, SUN2, SYAP1, SYBU, SYN3, SYNE1, SYTL2, SYTL3, TACC1, TAFA2, TAGAP, TAMALIN, TANC2, TARS3, TBC1D1, TBC1D16, TBC1D8, TBC1D9, TBX2, TBX3, TBX4, TBXAS1, TC2N, TCF4, TCF7L2, TCIM, TCOF1, TEAD1, TEAD4, TEC, TEK, TENM3, TENM4, TET3, TEX9, TFCP2L1, TFEB, TFPI, TG, TGFB1, TGFBR2, TGM2, THBS1, THRB, THSD1, THSD7A, TIAM2, TIE1, TIMP3, TIPARP, TIPE3, TJP2, TKT, TLE1, TLR2, TM4SF1, TMEM131L, TMEM163, TMEM165, TMEM204, TMEM51, TMEM64, TMPRSS4, TMTC1, TMX4, TNC, TNFAIP3, TNFAIP8, TNFRSF21, TNFSF10, TNFSF8, TNIK, TNS1, TOP1, TOX, TOX3, TP63, TPD52, TPM1, TPM4, TPSAB1, TRAF5, TRAK1, TRIM5, TSC22D3, TSHZ2, TSPAN3, TSPAN7, TTC39C, TTN, TUBA1A, TUT7, TWIST2, TXK, TXNDC11, TXNIP, UACA, UAP1, UBAP1, UBE2D3, UBE2H, UMAD1, UNC13B, UPK3B, USP13, USP15, USP25, USP53, USP54, USP9Y, UST, UTRN, UTY, VAT1L, VAV3, VCAN, VCL, VEZT, VGLL3, VIPR1, VMP1, VPS37B, VSIG4, VSTM2L, VWF, WDR26, WIPI1, WNK1, WNK3, WWTR1, XBP1, XKR6, XPO1, XPR1, XRN2, YBX3, YPEL1, YWHAQ, YWHAZ, ZBTB16, ZBTB38, ZC3H7A, ZDHHC14, ZEB1, ZEB2, ZFP36, ZFPM1, ZMYND8, ZNF106, ZNF141, ZNF331, ZNF385B, ZNF608, ZNF609, ZNF704, ZNF83, ZNRF1, ZSWIM6

Column: 41556_2021_796_MOESM2_ESM.xlsx-Supp_Table_5-Unnamed_2
Genes (212): ACKR3, ADORA1, ADORA2B, ADORA3, ADRB2, ANGPT2, ANXA1, APP, AXL, BDNF, BTC, BTLA, C3, C5, C5AR1, CADM1, CCL19, CCL21, CCR1, CCR7, CD160, CD2, CD200, CD28, CD40, CD40LG, CD44, CD46, CD48, CD6, CD70, CD72, CD74, CD80, CD99, CDH1, CEACAM1, CEACAM6, CLEC2B, CMKLR1, COL10A1, COL11A1, COL12A1, COL13A1, COL14A1, COL15A1, COL16A1, COL18A1, COL19A1, COL1A1, COL1A2, COL21A1, COL24A1, COL27A1, COL28A1, COL3A1, COL4A1, COL4A2, COL4A3, COL4A4, COL4A5, COL4A6, COL5A1, COL5A2, COL5A3, COL6A1, COL6A2, COL6A3, COL6A6, COL7A1, COL8A1, COL9A2, COPA, CRTAM, CSF1, CSF1R, CSF3, CSPG4, CTLA4, CX3CR1, CXADR, CXCL12, CXCL2, DLL4, DPP4, DSC2, DSG2, EFNA1, EFNA5, EFNB2, EGF, EGFR, EPHA2, EPHA3, EPHA4, EPHB1, EPHB2, EPHB4, EPOR, ERBB3, ERBB4, EREG, ESAM, F11R, FAM3C, FBN1, FGF1, FGF10, FGF18, FGF2, FGF7, FGFR1, FGFR2, FGFR3, FGFR4, FLT1, FLT4, FN1, FPR3, FZD6, GDF11, GRIN2B, GRN, HGF, ICAM1, ICAM2, ICOSLG, IGF1, IL15, IL16, IL1B, IL37, IL6, JAG1, JAM2, JAM3, KDR, KIT, KLRB1, KLRG2, LAMA3, LAMC1, LAMP1, LGALS9, LGR4, LGR5, LRP5, LTBR, MERTK, MET, NAMPT, NCAM1, NOTCH1, NOTCH2, NOTCH3, NRG1, NRG2, NRG3, NRP1, NRP2, NTF3, PDGFA, PDGFB, PDGFRA, PDGFRB, PLA2G2A, PLAUR, PLD2, PLXNB1, PLXNB2, PODXL, PROS1, PTGER3, PTGIR, PTN, PVR, ROS1, RSPO2, RSPO3, RSPO4, RYK, SCGB3A1, SELE, SELL, SELP, SEMA3E, SEMA4A, SIRPA, SPP1, TEK, TFRC, TGFB1, TGFB2, TGFB3, THBS1, THY1, TIMP1, TNC, TNFRSF10A, TNFRSF10B, TNFRSF11B, TNFRSF13B, TNFRSF1A, TNFRSF1B, TNFSF10, TNFSF14, VCAM1, VEGFA, WNT2B, WNT3A, WNT5A, WNT7B

Column: 41556_2021_796_MOESM2_ESM.xlsx-Supp_Table_5-Unnamed_3
Genes (195): ACKR4, ADRB2, ALCAM, ALK, ALOX5AP, ANGPT1, ANTXR1, APP, AREG, ARF1, AXL, BDNF, BMP2, BMP3, BMP5, BMP6, BMPR1A, BTC, C3AR1, C5AR1, C5AR2, CADM1, CCL19, CCR1, CCR7, CD200R1, CD22, CD226, CD244, CD274, CD34, CD40LG, CD44, CD47, CD58, CD70, CD80, CD83, CD86, CD96, CEACAM6, CLEC2D, CNR2, COLEC12, COPA, CSF1, CSF3, CSF3R, CX3CL1, CXCL12, CXCR4, DAG1, DLL4, DPP4, DSC3, DSG2, EFNA5, EFNB1, EFNB2, EGF, EGFR, ENTPD1, EPHA2, EPHA3, EPHA4, EPHB1, EPHB2, EPHB4, ERBB3, ERBB4, ESAM, F11R, FAM3B, FAM3C, FGF7, FGFR1, FGFR2, FGFR3, FGFR4, FLT1, FPR1, FPR2, FPR3, FZD3, FZD4, FZD5, GAS6, GDF11, GHRL, GLG1, GPRC5B, GPRC5D, GRIN2B, GRIN2C, GRN, HAVCR2, HBEGF, HEBP1, HGF, HRH1, ICOS, IDE, IGF1R, IL15, IL15RA, IL16, IL18, IL1A, IL1B, IL1RAPL1, IL26, IL34, IL37, IL6, IL7, INHBA, INHBB, ITGAL, JAG1, JAG2, JAM3, KDR, KITLG, KL, KLRF1, KLRG1, LCK, LGR4, LGR6, LIF, LRP1, LSR, LTBR, MARCO, MET, MRC1, MRC2, MS4A4A, NCAM1, NETO2, NOTCH1, NOTCH2, NOTCH3, NRG1, NRG4, NTRK2, NTRK3, P2RY6, PDGFC, PDGFD, PDGFRA, PDGFRB, PILRA, PLXND1, PTGER4, PTN, PTPRR, PTPRS, PTPRZ1, RARRES2, RIPK1, ROR1, ROR2, RPS19, RSPO2, RSPO3, SELE, SELL, SELPLG, SEMA3A, SEMA3C, SEMA3F, SEMA4C, SEMA4D, SEMA4G, SEMA6D, SIRPA, SLC7A1, SORL1, SORT1, TEK, TGFA, TGFB1, TGFBR3, TIGIT, TNFRSF10D, TNFSF10, TNFSF13B, VEGFA, VEGFB, VEGFC, WNT3A, WNT5A, WNT5B, XPR1

Column: 41556_2021_796_MOESM2_ESM.xlsx-Supp_Table_5-Unnamed_14
Genes (162): ACKR3, ADGRG5, ADGRL1, ADORA2B, ALOX5, ANGPT2, ANXA1, APP, AXL, BTLA, C3, C5, CADM1, CCL2, CCL21, CD160, CD2, CD200, CD226, CD28, CD40, CD40LG, CD44, CD46, CD48, CD55, CD6, CD70, CD72, CD74, CD80, CD99, CDH1, CEACAM1, CLEC2B, COL10A1, COL13A1, COL15A1, COL18A1, COL19A1, COL21A1, COL24A1, COL27A1, COL4A1, COL4A2, COL4A3, COL4A4, COL4A5, COL5A1, COL5A2, COL8A1, COL9A2, COPA, CRTAM, CSF1, CSF1R, CSF3, CTLA4, CX3CR1, CXADR, CXCL12, CXCL2, CXCL5, CXCL8, DPP4, EFNA1, EFNA5, EFNB2, EGFR, EPHA2, EPHA4, EPHB1, EPHB2, EPHB4, ERBB4, EREG, ESAM, F11R, FAM3C, FBN1, FGF10, FGF18, FGF2, FGFR1, FGFR2, FLT1, FLT4, FN1, FPR3, FZD6, GDF11, GRIN2B, GRN, HLA-C, HLA-DPB1, HLA-DRB1, HLA-E, HLA-F, ICAM1, ICAM2, ICOSLG, IGF1, IL15, IL16, IL6, JAG1, JAM2, JAM3, KDR, KIT, KLRB1, LAIR1, LAMA3, LAMC1, LAMP1, LGALS9, LGR5, LTBR, MERTK, NAMPT, NECTIN2, NOTCH1, NOTCH2, NOTCH4, NRG1, NRG3, NRP1, NRP2, PDGFB, PDGFRB, PLAUR, PLD2, PLXNB2, PODXL, PROS1, PTGER3, PTPRC, PVR, ROS1, RSPO3, SELE, SELL, SELP, SEMA4A, SIRPA, SPP1, TFRC, TGFB1, TGFB2, TGFB3, THBS1, TIGIT, TNFRSF10A, TNFRSF10B, TNFRSF13B, TNFRSF1A, TNFRSF1B, TNFSF10, VCAM1, VEGFA, WNT2B, WNT5A

Column: 41556_2021_796_MOESM2_ESM.xlsx-Supp_Table_5-Unnamed_15
Genes (157): ACKR1, ADGRE5, ADGRV1, ALCAM, ALOX5AP, ANTXR1, APP, AREG, ARF1, AXL, BMP6, BMPR1A, C3AR1, C5AR1, C5AR2, CADM1, CCR7, CD200R1, CD22, CD226, CD244, CD274, CD34, CD40LG, CD44, CD47, CD58, CD70, CD80, CD83, CD86, CD96, CLEC2D, COLEC12, COPA, CSF1, CSF3, CSF3R, CX3CL1, CXCL12, CXCR4, DLL4, DPP4, EFNA5, EFNB1, EFNB2, EGFR, ENTPD1, EPHA2, EPHA4, EPHB1, EPHB2, EPHB4, ERBB4, ESAM, FAM3C, FGFR1, FGFR2, FLT1, FPR1, FPR2, FPR3, FZD4, GAS6, GDF11, GHRL, GLG1, GPRC5B, GRIN2C, GRN, HAVCR2, HBEGF, HEBP1, HLA-E, HRH1, ICOS, IGF1R, IL15, IL15RA, IL16, IL18, IL1A, IL1B, IL26, IL34, IL6, IL7, INHBA, ITGAL, JAG1, JAG2, JAM3, KDR, KITLG, KL, KLRC1, KLRF1, KLRG1, LCK, LGR4, LGR6, LIF, LILRB1, LILRB2, LILRB4, LRP1, LSR, LTB, MET, MRC2, MS4A4A, NCAM1, NECTIN2, NECTIN3, NETO2, NOTCH2, NRG1, OGN, P2RY6, PDGFC, PDGFD, PDGFRB, PILRA, PLXND1, PTGER4, PTPRK, PTPRR, RIPK1, ROR1, ROR2, RSPO3, SELE, SELL, SELPLG, SEMA3A, SEMA3C, SEMA3F, SEMA4C, SEMA4D, SEMA6D, SIRPA, SLC7A1, SORL1, SORT1, TEK, TGFB1, TGFBR3, TIGIT, TNFRSF10D, TNFRSF14, TNFSF10, TNFSF13B, VEGFA, VEGFB, VEGFC, WNT5A, XPR1

Column: 41556_2021_796_MOESM2_ESM.xlsx-Supp_Table_6-Unnamed_1
Genes (1886): A3GALT2, AANAT, ABAT, ABCA10, ABCA13, ABCA2, ABCA3, ABCA5, ABCA6, ABCB6, ABCC4, ABCG2, ABHD1, ABHD12B, ABHD14A, ABHD3, ABTB3, ACADVL, ACAP1, ACBD5, ACER2, ACOT4, ACP5, ACP7, ACR, ACSL5, ACTN2, ADA2, ADAM22, ADAM28, ADAMTS16, ADAMTS20, ADAMTS9, ADAMTSL2, ADARB2, ADCY8, ADCYAP1R1, ADGRA1, ADGRB1, ADGRB3, ADGRL3, ADGRL4, ADM, ADORA1, ADORA2B, ADRA1D, ADRA2A, ADRA2C, ADRB1, ADRB3, AFAP1L1, AGAP1, AGAP2, AGBL2, AGBL4, AGMAT, AGPAT5, AGTPBP1, AGTR1, AIF1L, AJM1, AK2, AK4, AKR1B1, AKR1B10, AKR7A3, ALDH1A2, ALDOC, ALK, ALKBH5, ALMS1, ALOX12B, ALOX15, ALOX15B, ALOX5, ALOXE3, AMIGO1, AMN, ANG, ANGPTL1, ANGPTL2, ANGPTL4, ANGPTL6, ANKK1, ANKRD16, ANKRD33, ANKRD36, ANKRD37, ANKRD53, ANKS1B, ANKZF1, ANO7, ANP32A, ANXA2R, ANXA3, ANXA9, AOC3, APBB3, APC2, APLN, APLP1, APOBEC3F, APOBEC3G, APOBR, APOL1, APOL2, APOL3, APOL6, ARC, ARFGEF3, ARG2, ARHGAP24, ARHGAP28, ARHGAP45, ARHGDIG, ARHGEF15, ARHGEF37, ARID3C, ARID5A, ARK2C, ARL10, ARL6, ARMC9, ARNT2, ARPP21, ARRDC2, ART3, ARTN, ASB18, ASCL2, ASF1A, ASIC2, ASIC4, ASPHD1, ASPHD2, ASPRV1, ASXL3, ATCAY, ATF3, ATG9A, ATG9B, ATOH8, ATP1A3, ATP2A3, ATP2B3, ATP2C2, ATP6V1B1, ATP6V1C2, ATRNL1, AVPR1A, B3GALT5, B3GNT4, B4GALNT1, B4GALNT2, B4GALNT3, B4GALNT4, B4GALT7, BAIAP2L2, BAIAP3, BARX1, BATF2, BCAN, BCKDK, BCL11B, BCL7C, BEGAIN, BEND4, BEND5, BEST1, BEST4, BEX1, BHLHE40, BHLHE41, BICDL2, BIRC7, BMF, BMP4, BMP7, BMP8B, BNIP3, BNIP3L, BOC, BOK, BPNT2, BRICD5, BRME1, BRSK2, BSN, BST2, BTNL9, C10orf67, C11orf42, C11orf96, C14orf132, C14orf39, C16orf46, C16orf89, C17orf58, C19orf81, C1QL3, C1QL4, C1QTNF2, C1QTNF4, C1orf226, C20orf203, C20orf204, C2orf72, C2orf81, C2orf92, C3AR1, C3orf70, C3orf80, C4A, C4orf50, C6orf141, C7orf57, C8G, CA12, CA3, CA5B, CA9, CABIN1, CABLES1, CABP1, CABP7, CACNA1B, CACNA1E, CACNA1G, CACNA1H, CACNA1I, CACNA2D3, CACNB4, CACNG4, CADM4, CADPS2, CALB2, CALHM6, CALML6, CALY, CAMK1D, CAMK4, CAMKK1, CAMKMT, CAMKV, CAMSAP3, CAPN12, CARD16, CARHSP1, CARMIL2, CARMIL3, CARNS1, CASKIN1, CASP1, CASP3, CASZ1, CBFA2T3, CBLN1, CBLN2, CBX8, CC2D2A, CCDC110, CCDC13, CCDC158, CCDC17, CCDC177, CCDC184, CCDC24, CCDC30, CCDC34, CCDC74B, CCDC8, CCDC88C, CCL20, CCL28, CCL5, CCN5, CCNB3, CCNG2, CCNJL, CCRL2, CCSAP, CD22, CD274, CD300A, CD300C, CD300LB, CD320, CD96, CDA, CDC42BPG, CDCA2, CDHR5, CDK18, CDK19, CDK2, CDK5R2, CDKN2C, CDKN2D, CDON, CEACAM1, CELF2, CELF5, CELSR3, CEP290, CERS1, CFAP20DC, CFAP43, CFAP44, CFAP74, CFAP96, CFD, CGB7, CGREF1, CHADL, CHD1L, CHGB, CHI3L1, CHI3L2, CHMP4C, CHRM3, CHRM4, CHRNA1, CHRNA4, CHRNB1, CHST13, CHST2, CHST6, CHST8, CHSY1, CIART, CIB2, CIDEA, CIDEC, CILK1, CILP, CILP2, CIMAP1B, CKB, CLDN14, CLDN3, CLDN6, CLDN7, CLDN9, CLEC18B, CLEC2B, CLEC3B, CLEC4C, CLIC2, CLMN, CLTCL1, CMPK2, CMYA5, CNGA1, CNGA3, CNIH2, CNN1, CNNM1, CNNM3, CNOT8, CNTFR, CNTN1, CNTN2, CNTNAP1, COA7, COL15A1, COL17A1, COL24A1, COL25A1, COL27A1, COL4A3, COL9A3, COLEC11, COMP, COX6A2, COXFA4L2, COXFA4L3, CPA3, CPAMD8, CPB1, CPN2, CPNE5, CPNE9, CPT1A, CRABP2, CRACDL, CRACR2B, CREG2, CRELD1, CRHBP, CRYBB3, CRYBG2, CRYBG3, CRYM, CSDC2, CSF1R, CSMD1, CSPG5, CSRNP1, CSRP2, CTAGE6, CTNNA3, CTNND2, CTXN1, CXCL10, CXCL11, CXCL16, CXCL8, CXCR4, CXXC5, CYB5D1, CYBB, CYFIP2, CYGB, CYP26A1, CYP26B1, CYP26C1, CYP27B1, CYP2E1, CYP3A5, CYP46A1, CYP4F3, CYTL1, DAAM2, DAND5, DBNDD1, DCAF12L2, DCC, DCLK3, DDHD2, DDIT4, DDN, DDO, DDT, DDX41, DDX60, DDX60L, DEGS2, DENND1C, DENND2A, DENND6B, DEPP1, DEPTOR, DGAT2, DHRS13, DHX58, DIO2, DIPK1C, DIPK2A, DIRAS3, DISP2, DISP3, DKK4, DLG2, DLK2, DLX2, DMBX1, DMTN, DNAAF1, DNAAF11, DNAH11, DNAH12, DNAI3, DNAJB13, DNAJC5B, DNAJC6, DNER, DOK3, DOK5, DOK6, DPCD, DPP7, DPY19L2, DPYSL4, DRC9, DRD4, DRP2, DSC2, DSCAM, DTNA, DTWD2, DTX1, DTX3L, DUOX2, DUOXA2, DUSP9, EBLN2, ECT2L, EDA, EDARADD, EEF1A2, EEF1AKMT3, EFNA1, EFNA2, EFNA3, EGF, EGFL6, EGLN1, EGLN3, EGR3, EHF, EID3, EIF4EBP1, ELANE, ELAPOR1, ELFN2, ELOVL7, EMC9, ENAM, ENDOG, ENKUR, ENO1, ENO2, ENPEP, ENTPD2, EOLA1, EPCAM, EPGN, EPHA10, EPHA3, EPHA6, EPHX1, EPOP, EPPK1, EPSTI1, ERC2, EREG, ERFE, ERMP1, ERO1A, ERRFI1, ERVV-1, ESAM, ESPN, ESR2, ESRP2, ESRRB, ESYT3, ETFBKMT, ETV3, ETV7, EXOC3L2, EXOC3L4, EXOSC4, EXTL2, EYA1, EYA2, F12, F2RL3, F8, FADS6, FAHD2B, FAM110C, FAM117B, FAM120AOS, FAM13A, FAM13C, FAM149A, FAM151B, FAM153A, FAM162A, FAM163A, FAM184B, FAM194C, FAM20A, FAM20C, FAM228B, FAM234B, FAM43B, FAM47E-STBD1, FAM78B, FAM89A, FANK1, FBLN7, FBN3, FBXL14, FBXL16, FBXL22, FBXO32, FBXO41, FBXO6, FCGBP, FCRL6, FCRLA, FGD4, FGF1, FGF11, FGF20, FGFBP2, FGFBP3, FGR, FHIP1A, FIBCD1, FIBIN, FIGN, FILIP1, FITM2, FLT4, FMO5, FN3K, FNDC10, FNDC11, FNDC8, FOXA2, FOXD4, FOXG1, FOXH1, FOXJ1, FOXL2, FOXO6, FRAS1, FRAT1, FRMD3, FRMD4B, FRRS1L, FSCN2, FUT3, FZD1, FZD10, FZD3, FZD9, GABRA2, GABRA4, GABRB1, GABRB2, GADD45G, GAL3ST1, GAL3ST3, GALNT12, GALNT15, GALNT16, GALNT18, GALNT9, GAPDH, GAREM2, GARIN1A, GARIN5A, GARIN5B, GARNL3, GAS2L2, GASK1A, GBE1, GBP1, GBP2, GBP4, GBX1, GCH1, GCHFR, GCNT2, GDF5, GDF9, GDPD1, GDPD5, GFPT2, GFRA2, GFRA3, GFRA4, GGA2, GGCT, GGT1, GIMAP5, GIPC3, GJA1, GJA3, GJA4, GJC1, GJD4, GLIS3, GLTP, GLYATL1, GLYATL2, GMNC, GMPR, GNAT1, GNAZ, GNMT, GOLGA7B, GOLGA8A, GOLGA8N, GOLGA8O, GOLGA8R, GP6, GPC2, GPC5, GPR137B, GPR146, GPR155, GPR156, GPR157, GPR160, GPR162, GPR27, GPR37L1, GPR88, GPRC5A, GPRC5C, GPT, GPT2, GREB1, GRIA3, GRID2, GRID2IP, GRIN1, GRIN2C, GRIN2D, GRIN3B, GRM4, GSG1, GSX1, GTF2IRD2, GTSE1, GUCA1A, GUCY2D, GYG2, GYS1, GZMM, H2AC11, H2AC15, H2BC15, H3C8, H4C9, HAGH, HAND1, HAPLN1, HAS1, HAS2, HBA1, HBA2, HBD, HBM, HCAR1, HCFC1R1, HDAC11, HDAC3, HDHD5, HECW1, HELZ2, HEPHL1, HERC3, HERC5, HERC6, HES2, HGD, HGF, HHEX, HHIP, HIC2, HID1, HIF1A, HIF3A, HILPDA, HK2, HKDC1, HLA-A, HMGCLL1, HNF1A, HNMT, HOMER1, HOXA1, HOXA11, HOXA13, HOXA3, HOXA4, HOXA6, HOXD10, HOXD11, HOXD9, HPCA, HPCAL1, HPCAL4, HPSE, HS3ST2, HS3ST3A1, HS3ST3B1, HS6ST2, HSD11B1, HSD11B1L, HSD17B11, HSF4, HSPA6, HSPB2, HTR4, HTR5A, HTR6, HTRA3, HYAL3, ICAM5, IDE, IDO1, IFI27, IFI35, IFI44, IFI44L, IFI6, IFIH1, IFIT1, IFIT2, IFIT3, IFITM1, IFITM2, IFNB1, IGFALS, IGFBP3, IGFBP5, IGFN1, IGLON5, IGSF10, IGSF11, IL10RA, IL12B, IL15RA, IL17B, IL18, IL18R1, IL1A, IL1B, IL21R, IL31RA, IL36B, IL36RN, IL6R, IL7R, ILDR2, IMMP2L, INA, INAFM2, ING2, INHA, INHBB, INPP5D, INSIG2, INSL3, INSRR, INSYN1, IPMK, IQANK1, IQCN, IQSEC1, IQSEC3, IRAG1, IRF2, IRF4, ISG15, ISLR2, ISM2, ITGA11, ITGA2B, ITGA8, ITGB2, ITGB3BP, ITGB4, ITIH1, ITPKA, IZUMO2, IZUMO4, JAG2, JAK3, JAKMIP1, JAKMIP3, JAM2, JMJD7, JMJD8, JPH1, JPH3, JUN, JUNB, KANK3, KATNB1, KBTBD11, KCNAB2, KCNC1, KCNC3, KCNE3, KCNE4, KCNG3, KCNH2, KCNH3, KCNH6, KCNIP2, KCNJ12, KCNJ15, KCNJ2, KCNJ5, KCNJ6, KCNJ9, KCNK1, KCNK12, KCNK13, KCNK3, KCNN1, KCNN2, KCNQ2, KCNQ4, KCNS1, KCNS2, KCNU1, KCTD11, KCTD12, KCTD16, KCTD4, KDF1, KDM2B, KDM3A, KDM4C, KDM7A, KHK, KIAA1755, KIAA1958, KIF12, KIF19, KIF1A, KIF26A, KIF26B, KIF5C, KIRREL2, KISS1R, KLB, KLC3, KLF8, KLHDC9, KLHL23, KLHL3, KLHL31, KLHL35, KLK2, KRABD3, KREMEN2, KRT38, KRT81, KRT86, KRTAP1-1, KRTAP5-9, KYNU, L1CAM, LACTB2, LAG3, LAMP3, LANCL3, LAP3, LAT2, LDHA, LDLRAD4, LEKR1, LEMD1, LEP, LGALS9, LGALSL, LGI2, LGI3, LGMN, LHPP, LHX5, LHX6, LILRA3, LIMCH1, LINGO3, LIPH, LIPT2, LMAN1, LMOD1, LMTK1, LMTK3, LONRF2, LOX, LOXL3, LPL, LPO, LPXN, LRAT, LRATD1, LRFN1, LRFN2, LRIG1, LRP2, LRP2BP, LRRC10B, LRRC2, LRRC20, LRRC7, LRRC71, LRRC73, LRRK2, LRRN3, LRRTM1, LRRTM3, LSMEM2, LTK, LVRN, LY96, LYN, LYPD1, LYPD3, LYPD6, LYPD6B, LYSMD2, MAB21L2, MAB21L3, MAFF, MAJIN, MAMDC4, MANSC1, MAOA, MAP1LC3C, MAP2K1, MAP2K3, MAP3K15, MAP3K21, MAP3K9, MAP6D1, MAPK15, MAPK7, MAPT, MASP1, MAST1, MATK, MATN1, MCF2L, MCF2L2, MDFI, MEF2C, MEI4, MEIOB, MESP1, METTL26, MFAP2, MFAP5, MFNG, MGAT3, MIDEAS, MILR1, MIMS1, MINDY1, MINDY4, MLKL, MLLT3, MME, MMP1, MMP15, MMP8, MMP9, MN1, MNMIP1, MOK, MON1A, MOSPD3, MOXD1, MPI, MPP2, MPV17L2, MPZL3, MRGBP, MRGPRX3, MRI1, MSR1, MST1, MT1F, MT1G, MT3, MUC1, MUC19, MUC20, MUC4, MX1, MX2, MXI1, MXRA5, MYB, MYBPC2, MYCL, MYCT1, MYH10, MYH15, MYL3, MYO15A, MYO15B, MYO1D, MYO5C, MYO7A, MYOD1, MYORG, MYOZ2, N4BP3, NACAD, NAGS, NANOS3, NAT16, NCALD, NCAM1, NCF2, NCKIPSD, NCR3LG1, NDN, NDNF, NDRG1, NEBL, NEFH, NEFM, NEIL1, NEK10, NEU4, NEURL1, NEUROG3, NEXMIF, NFAM1, NFATC4, NFIB, NHLH1, NHS, NIM1K, NIPAL1, NKAIN1, NKAIN4, NKPD1, NKX2-5, NLRC5, NLRP14, NLRP6, NMI, NMU, NOG, NOL3, NOL4, NOL6, NOS1AP, NOS3, NOTCH3, NOVA1, NPAS1, NPAS3, NPBWR1, NPFFR1, NPHP4, NPNT, NPPB, NPTX1, NPY4R, NQO1, NR2F6, NR4A3, NR5A1, NR5A2, NRAP, NRG4, NRIP3, NRN1, NRROS, NRXN1, NRXN2, NT5DC2, NT5M, NTN3, NTN4, NTRK1, NTRK2, NTSR1, NUDT10, NUP210, NUP210L, NUP58, NXPH4, NYAP1, OAF, OAS1, OAS2, OAS3, OASL, OBSCN, OBSL1, OCA2, OCEL1, ODAD1, OLFM1, OLFML2A, OLR1, ONECUT2, ONECUT3, OPRD1, OR51E2, OR9Q1, OSBP2, OSBPL10, OSCAR, OSTN, OTOF, OTOP1, OTOP2, OTUD7A, OVOL1, OXCT2, OXTR, P2RX6, P2RY1, P2RY11, P2RY6, P4HA2, P4HB, PAICS, PAIP2B, PALMD, PAM, PANX2, PAQR5, PAQR6, PARD6A, PARP12, PARP14, PARP8, PARP9, PATL2, PAX1, PAX9, PBX4, PCDH10, PCDH17, PCDH9, PCDHB3, PCDHGA1, PCDHGA8, PCOLCE2, PCP2, PCP4L1, PCSK1N, PCSK5, PCYT1B, PDE10A, PDE2A, PDE3B, PDE4C, PDE4D, PDE5A, PDIA2, PDK1, PDK3, PDPR, PDXP, PDZD4, PDZD7, PEG3, PER1, PER2, PEX11A, PFKFB3, PFKFB4, PFKL, PFKP, PGCKA1, PGF, PGK1, PGLYRP2, PGM1, PHACTR1, PHF10, PHF21B, PHLDA2, PHYHIPL, PIAS2, PIGA, PIK3AP1, PIK3C2B, PIK3R5, PIP5KL1, PIPOX, PIR, PITPNC1, PIWIL2, PIWIL4, PKDREJ, PKHD1L1, PKIA, PKIB, PKN3, PKP1, PLA2G4A, PLA2G4D, PLAAT1, PLAAT4, PLAAT5, PLAGL1, PLAU, PLCB4, PLCD4, PLCH2, PLEKHA2, PLEKHA4, PLEKHA7, PLEKHA8, PLEKHH1, PLEKHH2, PLIN1, PLIN2, PLK5, PLOD2, PLPP2, PLPPR5, PLSCR1, PLXNB3, PMP22, PNCK, PNMA2, PNPT1, PODXL2, POFUT4, POU3F2, POU4F1, POU4F2, POU5F1, PPAN, PPARG, PPFIA3, PPFIA4, PPIC, PPL, PPM1E, PPM1H, PPM1J, PPP1R13L, PPP1R16A, PPP1R3B, PPP1R3E, PPP1R3G, PPP2R5B, PPTC7, PRADC1, PRAM1, PRCD, PRDM6, PRELID2, PRKAA2, PRKCB, PRKCG, PRKCZ, PRLR, PROCR, PROK2, PROSER2, PRPH, PRPS1, PRR35, PRR5L, PRR7, PRSS36, PRSS53, PRTN3, PSD, PSD4, PSG4, PSG5, PSG6, PSME2, PTER, PTGER1, PTGER3, PTGES, PTGR1, PTGS2, PTH1R, PTK6, PTPN22, PTPRD, PTPRF, PTPRH, PTPRN, PTPRU, PTTG1IP, PWWP3B, PYDC1, PYGL, PYGM, PYY, QPCTL, QPRT, RAB11FIP1, RAB20, RAB29, RAB33A, RAB38, RAB3A, RAB40C, RAB42, RAB6B, RALGAPA2, RALGDS, RAMP1, RAP1GAP, RAP2A, RAPGEFL1, RARG, RASAL1, RASAL3, RASD1, RASD2, RASEF, RASSF2, RAX, RBM46, RBM47, RBP7, RCN3, RCOR1, RCOR2, RDH10, REG4, RELT, RENBP, RET, RETREG1, RFPL4A, RFX2, RGS20, RGS4, RGS5, RHBDL1, RHCE, RHCG, RHOU, RHPN2, RIGI, RIMKLA, RIMS3, RIMS4, RIPK4, RIPPLY1, RNASE3, RNF122, RNF150, RNF207, RNF208, RNF213, RNF217, RNF224, RNF24, ROPN1L, RORA, ROS1, RPP40, RRAD, RRAGD, RSAD2, RSPH10B2, RSPH3, RSPH9, RSPO2, RTN4R, RTN4RL2, RTP4, RUNDC3A, RUNDC3B, RUNX3, RXFP3, RYBP, RYR1, RYR2, S100A10, S100A14, S100A4, SACK1A, SACK1B, SACK1F, SACK1H, SALL3, SAMD10, SAMD11, SAMD14, SAMD9, SAMHD1, SAP30, SAPCD2, SAXO1, SBK2, SCAPER, SCN2A, SCN3A, SCN3B, SCN4B, SCN7A, SCNN1B, SCNN1G, SCRG1, SCT, SCUBE1, SDK1, SDK2, SEC14L4, SEC14L5, SEC14L6, SEC31B, SECTM1, SELENBP1, SEMA4B, SEMA4D, SEMA4G, SEMA6A, SERF1B, SERGEF, SERPINB2, SERPINE2, SERPING1, SETBP1, SETDB2, SEZ6, SEZ6L, SFMBT2, SFTPD, SGCD, SGK2, SGO2, SGPP2, SGSM1, SGSM2, SH2B2, SH2D2A, SH3GL3, SHANK1, SHANK3, SHISA7, SHROOM2, SIK1, SIX2, SKIDA1, SLAMF7, SLAMF9, SLC12A1, SLC15A3, SLC16A11, SLC16A8, SLC16A9, SLC1A1, SLC20A1, SLC20A2, SLC25A23, SLC25A35, SLC25A36, SLC25A4, SLC25A42, SLC26A2, SLC27A3, SLC29A2, SLC2A1, SLC2A13, SLC2A5, SLC30A10, SLC32A1, SLC35E1, SLC35F3, SLC37A4, SLC38A4, SLC38A5, SLC39A8, SLC41A2, SLC43A1, SLC46A3, SLC4A9, SLC5A10, SLC6A11, SLC6A18, SLC6A20, SLC6A3, SLC6A4, SLC6A8, SLC7A11, SLC7A14, SLC7A2, SLC8A1, SLC8A2, SLC8A3, SLCO2A1, SLCO4A1, SLFN5, SLIT2, SLIT3, SLITRK1, SLITRK2, SMAD9, SMAGP, SMARCD3, SMC2, SMIM24, SMOC1, SMPD3, SMTNL1, SMYD2, SNCB, SNORC, SNTA1, SNTB1, SNX21, SNX31, SNX32, SNX33, SOAT2, SORBS1, SORBS2, SORCS3, SOWAHB, SOX15, SOX3, SOX8, SP110, SP140, SP5, SP9, SPACDR, SPAG4, SPATA25, SPICE1, SPINK1, SPINT1, SPINT2, SPMAP2L, SPMIP6, SPNS2, SPOCD1, SPOCK2, SPP1, SPR, SPRY1, SPRY3, SPTB, SPTBN2, SPTBN4, SPX, SRCIN1, SRD5A3, SRMS, ST3GAL5, STAC, STAMBPL1, STAP2, STARD5, STAT1, STAT2, STAT5A, STC1, STEAP1, STEAP1B, STMN2, STON2, STOX2, STUM, SULT1A1, SULT1C2, SULT4A1, SUSD2, SYBU, SYN1, SYNDIG1L, SYNGR3, SYNPO, SYT12, SYT16, SYT17, SYT5, SYT7, SYT9, SYTL1, SYTL2, SYTL5, TACR2, TACSTD2, TAF9B, TAFA3, TAP2, TAS1R3, TBC1D20, TBC1D30, TBC1D9B, TBL1Y, TBX1, TBX10, TBX3, TBX5, TCAF2, TCEA3, TCF15, TCF19, TCF21, TCHH, TCN2, TDRD9, TEC, TEKT2, TERT, TET1, TEX13B, TF, TFCP2L1, TFEC, TFR2, TFRC, TGM2, THAP11, THBD, THBS4, THSD1, TICRR, TIE1, TINCR, TIPE3, TK1, TLCD3A, TLCD4, TLDC2, TLE6, TLL2, TLR2, TLR3, TMC7, TMCC3, TMEFF2, TMEM121, TMEM121B, TMEM134, TMEM140, TMEM144, TMEM145, TMEM158, TMEM171, TMEM191C, TMEM200C, TMEM229B, TMEM255A, TMEM266, TMEM273, TMEM38A, TMEM40, TMEM41A, TMEM45A, TMEM63C, TMEM74B, TMEM91, TMIE, TMPRSS6, TMSB15A, TMT1A, TMTC2, TNFAIP3, TNFRSF10D, TNFRSF11B, TNFRSF8, TNFSF13B, TNFSF18, TNK1, TNNI1, TNNT1, TNR, TOPAZ1, TPBGL, TPD52, TPI1, TPSG1, TRAF5, TRANK1, TREM1, TREX1, TRIM14, TRIM21, TRIM36, TRIM38, TRIM5, TRIM62, TRIM67, TRIM7, TRIM71, TRIM72, TRIM9, TRPA1, TRPC4, TRPM2, TRPV4, TSC22D3, TSGA10, TSKU, TSLP, TSNARE1, TSPEAR, TSPOAP1, TTBK1, TTC39A, TTC9, TTYH2, TUBA3D, TUBB2B, TUBB8, TULP4, TWIST2, TXK, TXLNB, TXNIP, TXNRD1, TYMP, TYMS, UAP1L1, UBA5, UBA7, UBE2L6, UBE2QL1, UCP2, UNC119, UNC5B, UNC5C, UPK1A, UPK2, USH1G, USP18, USP37, VASH1, VAV3, VCAM1, VEGFA, VENTX, VGF, VIP, VIPR2, VKORC1, VLDLR, VPS37D, VSIG1, VSTM2B, VWA1, VWDE, WBP2NL, WDR45B, WDR54, WDR73, WDR86, WDR90, WDR93, WDR97, WFDC13, WFDC2, WFDC3, WFIKKN1, WIPF2, WNK3, WNT1, WNT10B, WNT11, WNT16, WNT3A, WNT6, WNT7B, WNT8B, WNT9A, WSCD1, XAF1, XK, XPO6, YPEL1, ZAP70, ZBED2, ZBTB8B, ZDBF2, ZDHHC22, ZDHHC9, ZFPM1, ZFYVE28, ZIC2, ZMAT1, ZMAT4, ZMIZ2, ZMYND10, ZMYND15, ZNF185, ZNF2, ZNF215, ZNF296, ZNF337, ZNF395, ZNF404, ZNF470, ZNF541, ZNF563, ZNF565, ZNF570, ZNF641, ZNF667, ZNF770, ZNF84, ZNF853, ZNF860, ZNF883, ZNFX1, ZNG1E, ZNG1F, ZP1, ZSCAN4, ZSWIM5
